Paper: PMC10601746
Source: Rummagene, which extracts columns of genes from supplementary tables. Genes are given as human symbols even where the study used another organism, and not in the table's order.

Column: Supplementary_material-Suppl.3-s3.xlsx-Cancer_Agilent_panel-ABL1
Genes (349): ABL2 ABR ABRAXAS1 ACVR1B ACVR2A AJUBA AKAP9 AKT1 AKT2 AKT3 ALK ALOX12B ALOX15B AMER1 APC APLNR AR ARAF ARHGAP35 ARID1A ARID1B ARID2 ARID5B ASXL1 ASXL2 ATM ATR ATRX AURKA AURKB AURKC AXIN1 AXIN2 AXL B2M BAP1 BARD1 BCL2 BCOR BIRC3 BLM BRAF BRCA1 BRCA2 BRIP1 CARD11 CASP8 CBFB CBL CCND1 CCND2 CCND3 CCNE1 CD274 CD58 CD74 CDC73 CDH1 CDK12 CDK2 CDK4 CDK6 CDK8 CDKN1A CDKN1B CDKN1C CDKN2A CDKN2B CDKN2C CHD4 CHD8 CHEK1 CHEK2 CIC CIITA CKS1B CREBBP CTCF CTLA4 CTNNB1 CUL3 CUX1 CYLD DAXX DDR2 DDX3X DDX5 DEFB134 DHX9 DICER1 DNMT3A EGFR EIF4A2 ELF3 ELOC EP300 EPHA2 EPHA3 ERBB2 ERBB3 ERBB4 ERCC2 ERCC3 ERCC4 ERCC5 ERG ESR1 ETV1 ETV4 ETV5 ETV6 EZH2 FANCA FANCC FANCD2 FANCE FANCF FANCG FANCL FANCM FAS FAT1 FBXW7 FGF19 FGFR1 FGFR2 FGFR3 FGFR4 FLT1 FOXA1 FOXA2 FOXL2 FOXO1 FOXP1 FUBP1 GATA3 GATA6 GNA11 GNA13 GNAQ GNAS GPS2 H1-2 H3-3A H3-3B H3C14 H3C2 H3C3 HGF HIF1A HLA-A HLA-B HLA-C HNF1A HRAS IDH1 IDH2 IDO1 IDO2 IFNGR1 IFNGR2 IGF1R IL6ST IRF1 JAK1 JAK2 JAK3 JUN KDM5C KDM6A KDR KEAP1 KIT KLF4 KMT2A KMT2B KMT2C KMT2D KRAS LZTR1 MAP2K1 MAP2K2 MAP2K4 MAP3K1 MAPK1 MAX MCL1 MDM2 MDM4 MECOM MED12 MEN1 MET MGA MGMT MLH1 MRE11 MSH2 MSH3 MSH6 MTOR MUTYH MYB MYC MYCL MYCN MYH9 NAB2 NBN NCOA2 NCOR1 NF1 NF2 NFE2L2 NLRC5 NOTCH1 NOTCH2 NOTCH3 NOTCH4 NPM1 NRAS NRG1 NSD1 NSD3 NTRK1 NTRK2 NTRK3 PALB2 PARP1 PAX5 PBRM1 PCBP1 PDCD1LG2 PDGFRA PDGFRB PHF6 PIAS3 PIAS4 PIK3CA PIK3CB PIK3CD PIK3R1 PIK3R2 PIM1 PLCG1 PMS1 PMS2 POLE POLQ PPM1D PPP2R1A PPP2R2A PPP4R2 PPP6C PRKAR1A PSIP1 PTCH1 PTEN PTK2 PTPN11 PTPRD QSER1 RAC1 RAD21 RAD50 RAD51B RAD51C RAD51D RAD52 RAD54L RAF1 RASA1 RB1 RBM10 RET RFX5 RFXAP RHEB RHOA RICTOR RIT1 RNF43 ROS1 RPL22 RPL5 RUNX1 SERPINB3 SERPINB4 SETBP1 SETD2 SF3B1 SLC34A2 SMAD2 SMAD3 SMAD4 SMARCA4 SMARCB1 SMC1A SMC3 SMG1 SMO SOCS1 SOS1 SOX17 SOX9 SPEN SPOP SRC SRSF2 STAG1 STAG2 STAT1 STAT3 STAT5B STK11 SYK TAF1 TAF3 TAP1 TAP2 TAPBP TBL1XR1 TBX3 TCF12 TCF7L2 TERT TET2 TGFBR2 TMPRSS2 TP53 TP53BP1 TP73 TRAF7 TSC1 TSC2 U2AF1 UVRAG VHL WRN WT1 XBP1 XPO1 YAP1 ZFHX3 ZFP36L1 ZMYM2 ZMYM3 ZNF703 ZNF750
